Paper: PMC3669360
Source: Rummagene, which extracts columns of genes from supplementary tables. Genes are given as human symbols even where the study used another organism, and not in the table's order.

Column: pone.0065309.s006.xls-A549-Gene_symbol
Caption: Gene networks were constructed from functional gene associations, and are described in detail in **Table S6**  Gene association characters in the gene networks.(XLS)  Click here for additional data file
Genes (145): HLA-E, IL1RAP, CXCL1, FBXW7, THBS3, SPP1, MET, PGF, RNASEH2C, TPM1, HLA-F, NRP1, CXCL3, MT2A, LAPTM4A, XBP1, UBE2D3, SLC27A5, MARCKSL1, CYP2S1, CDKN1B, CXCL5, EFNA3, ATG4B, CCL8, CCNT2, STAT1, UBE2K, CCR10, TFPI, MCM6, NLGN2, COL4A1, OSMR, CDKN1C, CAMK2D, FUT4, DUSP1, SHMT1, VTN, FABP1, FGG, IFNAR2, CASP8, TSPAN7, LSM5, GNAI1, HMGA2, HSP90AA1, ADAR, AP1S1, CES1, KLRC2, PTGS2, CEBPA, VEGFC, ITGB1, PLPP1, HSD17B7, ERLEC1, CACNG6, LPCAT1, CACNB3, CNOT9, FN1, MPHOSPH6, PKM, ADH6, BST1, FARSA, ABCB1, RNASEH1, CCL2, MAPK3, BAG1, TNFSF12, SOX17, ATP6V1F, JUN, GALC, BTG2, RRAS, EIF2S1, GRIN2D, CTSB, ARPC5, BTG3, MKNK2, GK, CCL5, PF4, C8G, LAMB1, LAMB2, CYCS, EEF1A1, PXMP4, EGFR, HPGD, IKBKE, C5, STAT5A, UGT1A1, CFLAR, DUSP5, RAB31, PRKCG, DEGS2, AP1S3, PPIF, RASGRP4, LPGAT1, GSTK1, SKP2, RPL6, VANGL2, POLE4, SLC25A6, ITPKB, BMP4, TGFB1, CXCL16, ID4, COL6A2, RHOD, CXCR2, PLA2G4A, HNRNPA3, ATF4, UBE4B, UGT1A9, IL11RA, CCNG2, LTBP1, CXCL8, PEMT, HK2, SUMF1, IDH3G, RBL1, F5, BDNF, DUSP6, GALNT11, PSPH

Column: pone.0065309.s006.xls-A549-gene-relationship-genesymbol
Genes (143): CAMK2D, RNASEH1, RPL6, RAB31, SHMT1, UBE4B, UGT1A9, GK, HMGA2, EIF2S1, EEF1A1, PPIF, CCR10, CES1, DUSP1, DUSP5, PKM, MAPK3, FN1, HNRNPA3, ATG4B, THBS3, ARPC5, LTBP1, RBL1, CASP8, MT2A, SPP1, PF4, NLGN2, CACNG6, STAT5A, OSMR, CCL8, LPCAT1, CXCL8, MKNK2, UBE2K, ABCB1, C8G, CNOT9, IFNAR2, ATP6V1F, F5, AP1S3, CEBPA, POLE4, LPGAT1, CCNT2, PXMP4, VEGFC, CXCL5, EFNA3, BST1, LAMB2, KLRC2, MPHOSPH6, CXCL1, DUSP6, FUT4, PEMT, GNAI1, SUMF1, JUN, TFPI, VANGL2, CTSB, CXCR2, FABP1, CDKN1C, SKP2, RRAS, PLA2G4A, C5, HLA-F, MET, IDH3G, MARCKSL1, RHOD, BMP4, FARSA, COL4A1, LAMB1, EGFR, IL11RA, RNASEH2C, DEGS2, HK2, PGF, GALNT11, ADH6, SLC27A5, IL1RAP, COL6A2, IKBKE, VTN, XBP1, CACNB3, PSPH, UGT1A1, ID4, CYCS, SLC25A6, PLPP1, NRP1, ITGB1, GRIN2D, TPM1, CFLAR, ERLEC1, HPGD, BAG1, TSPAN7, CCNG2, GSTK1, MCM6, CDKN1B, BTG3, PRKCG, HSP90AA1, AP1S1, TGFB1, PTGS2, LSM5, LAPTM4A, CCL2, STAT1, SOX17, HSD17B7, CXCL16, TNFSF12, BDNF, UBE2D3, CCL5, CXCL3, ITPKB, FGG, GALC, ADAR, FBXW7, RASGRP4, BTG2, CYP2S1

Column: pone.0065309.s006.xls-A549-CDDP-Gene_symbol
Genes (100): VANGL2, FGB, ARPC5, MKNK2, FZD9, FN1, BTG2, RBL1, JUN, NOX1, UGT1A1, UBE2K, SOX17, HMGA2, DUSP6, GK, OSMR, HPGD, ITPKB, DUSP5, BAG1, UBE4B, CXCL8, IL1RAP, HLA-E, LAPTM4A, CAMK2D, CEBPA, RAB31, AP1S1, GALC, MAPK3, TSPAN7, ATP6V1F, ARG2, BIRC3, CDKN1C, ADH6, CCL5, CLDN1, BMP4, SUMF1, VEGFC, IFNGR1, FARSA, UGT1A7, GSTO2, PLPP3, RNASEH2C, UBE2D3, SKP2, CYCS, IKBKE, ADAR, IL11RA, RPS4Y1, FZD8, TNNI3, HNRNPA3, AP1S3, TPM1, BDNF, FGG, ADORA2A, CDKN1B, COL4A1, IDH3G, MCM6, HBB, SERPINE1, FUT4, DUSP1, SERPINB1, NKD2, CFH, GATM, FBXW7, CD44, EFNB1, EEF1A1, CCNG2, TAPBP, RPL29, UGT1A8, GSN, BTG3, CLDN23, CTSB, BCL2A1, PTGS2, MARCKSL1, ITGB1, EIF2S1, BUB3, ALDH4A1, DEGS2, ATG4B, HK2, ANAPC7, ID4

Column: pone.0065309.s006.xls-A549-CDDP-gene-relationship-Gene
Genes (97): VANGL2, COL4A1, TAPBP, SOX17, ANAPC7, BAG1, IL1RAP, RBL1, LAPTM4A, HMGA2, CTSB, ITPKB, TNNI3, UBE2D3, PLPP3, HK2, ARPC5, GSN, EIF2S1, CAMK2D, ARG2, CDKN1B, OSMR, TSPAN7, ADH6, NKD2, DUSP6, FN1, CXCL8, UGT1A1, CDKN1C, IL11RA, IDH3G, BTG3, MAPK3, FZD9, BIRC3, BMP4, GSTO2, RPS4Y1, BCL2A1, RAB31, SERPINE1, CCL5, FARSA, AP1S1, RPL29, HBB, CEBPA, JUN, AP1S3, FUT4, HPGD, IKBKE, GALC, DUSP1, FGB, HNRNPA3, CYCS, ATG4B, IFNGR1, NOX1, DEGS2, CLDN1, RNASEH2C, FGG, ADAR, ALDH4A1, TPM1, GK, PTGS2, EFNB1, ID4, HLA-E, EEF1A1, BDNF, FBXW7, SERPINB1, MARCKSL1, DUSP5, SKP2, BUB3, GATM, ATP6V1F, ITGB1, UBE2K, BTG2, MCM6, SUMF1, CCNG2, ADORA2A, FZD8, CFH, MKNK2, UGT1A8, UBE4B, UGT1A7

Column: pone.0065309.s005.doc-0-genesymbol
Caption: We screened out 21 differentially expressed mRNAs in cisplatin resistance cells (**Table S5**)  Differently expressed correlated miRNAs and mRNAs.(DOC)  Click here for additional data file
Genes (20): PSPH, RBL1, MARCKSL1, MAPK3, CDKN1B, UBE4B, EIF2S1, FBXW7, FUT4, CUL2, CAMK2D, ID4, NRP1, FZD9, CCNT2, UBE2K, CDKN1C, BAG1, FZD8, ZFP36

Column: pone.0065309.s004.xls-Table_S4-Unnamed_1
Caption: mRNAs mentioned above was selected. 497 relationships left after this step as shown in **Table S4**  Intersection part of the predicted target mRNAs and differentially expressed mRNAs.(XLS)  Click here for additional data file
Genes (280): CXADR, MKNK2, RESF1, LIMCH1, FAM216A, HK2, ARL1, ARID3B, TIMM17B, KTN1, BCL2L11, SUMF1, FBXL16, SYT13, BAG1, NKIRAS1, CCNT2, TNFAIP1, GCOM1, RAB3IP, GOSR2, VSTM2L, CARMIL1, FZD9, FBN1, ABCF2, CYB561D1, SZRD1, MAP1A, MATN2, SOX17, CALD1, SNN, COL4A1, ORMDL1, DUSP5, NAMPT, NAP1L1, SRSF6, PRSS23, CAPN5, DACH1, SPIN4, DNAJC22, DOCK9, BTG2, IL1RAP, ALX1, FBXW7, DENND1A, PCDH1, TNPO1, SLC35A2, CEP170, CEBPA, SPTB, HMGA2, TMEM143, XYLT1, TSPAN7, EIF2S1, MYCL, STK38, TSPAN1, ZNF275, L3MBTL3, DNAL1, SLC2A8, DNMT3B, LRATD2, NR2F2, NPTX1, PDK4, TOX3, ANAPC15, TSN, FOXF2, CADM3, FN1, CBX7, KPNA1, LHX8, TLE4, HNRNPA3, NDEL1, TRIM23, TMED9, VTN, AP1S1, IRF2BPL, DIRAS1, POU2F2, RBM24, PRMT2IP, NRCAM, PURA, AP1S3, DSG4, RFLNB, OSR1, DOK4, SOX2, FGD1, MIEF2, MAPK3, SLC43A2, CCNG2, FOXQ1, RPP14, FZD8, SLC12A2, SMARCD1, EFHD2, ZBTB37, ANKRD22, ZNF784, LPGAT1, UBE2K, VANGL2, CDKN1C, RBL1, KIF21B, ITPKB, ICE1, GALC, TXNIP, VPS37D, ADD3, LOXL2, PRKRA, SOX4, LMO4, NPAT, IKBKE, KCNMA1, GIT2, UBE4B, SLITRK4, SLF2, GRIN2D, RND3, BTG3, LAPTM4A, TMEM106B, SSPN, CPSF2, CUL2, PTGS2, ADAR, ATG4B, CDKN1B, CDH11, NCAM1, SQSTM1, SLC2A13, PCBP4, CAMK2D, BPNT2, MCM6, ASPH, ID4, HPGD, WDR33, BAMBI, SLC6A1, MPRIP, DHRS13, C1orf21, STARD10, PHLDB2, PKP4, GRIK2, EFNA3, NUDT11, GLIS3, PNKD, FAM167A, B4GALT4, C2orf69, PPIF, FOXD2, STRIP2, HMGB3, MASP1, PTBP1, FUT4, PMEPA1, OLA1, CPSF4, GOLGA4, RAB31, DUSP1, MGLL, ZBTB14, SOX12, SHB, AMMECR1, PLXND1, PSPH, CSMD2, PLLP, NRP1, SOX7, CHAC1, CREM, DPYSL5, GPC1, NCOA1, SLC4A1, ZNF395, TMEM47, RAB3B, CXCL8, FAM117A, TMEM127, PITPNM2, UFM1, EFNB1, RASL12, RNF128, PKD1, MMD, SLC19A2, MEGF9, PLK2, HAS3, FA2H, MOB4, RBFOX1, ZFP36, ERMP1, DAB2IP, GK, NCKAP1, GATM, EIF4E3, ASCL1, RGS16, ISOC2, KLHL2, TGFBI, PELI1, XKRX, UBE2D3, PGK1, GALNT2, ALDH4A1, TYRO3, BDNF, INSIG1, NLGN2, PHLDA1, RAB34, OSMR, KCNK3, B4GALNT1, SPOPL, BZW2, SLC5A6, C8orf58, CYCS, RHOB, ARF4, SUPT16H, YBX2, GRAMD1A, FLOT1, RCN1, CCN2, PTBP3, WSB2, UBASH3B, PCDH17, TRAM1, TGFB1, ATP6V1F, MARCKSL1, GMDS, COL24A1, STARD13

Column: pone.0065309.s004.xls-Table_S4-Unnamed_3
Genes (279): UBE2D3, KTN1, CUL2, B4GALT4, CAMK2D, MPRIP, TGFBI, FAM167A, LIMCH1, PGK1, COL4A1, CCNG2, GALNT2, CDKN1C, ITPKB, KPNA1, CHAC1, MATN2, SUPT16H, SSPN, PRMT2IP, ZBTB14, HMGA2, C1orf21, ADAR, VANGL2, EFHD2, CREM, FAM216A, RESF1, ANAPC15, NKIRAS1, CCN2, NPAT, UBE2K, EIF4E3, NR2F2, GATM, YBX2, CARMIL1, PHLDA1, ABCF2, TIMM17B, DUSP5, ANKRD22, KCNK3, VTN, LPGAT1, NAMPT, FZD9, PLLP, C8orf58, PURA, TMEM106B, PCBP4, PTGS2, IRF2BPL, BTG2, DUSP1, PCDH1, GOSR2, RGS16, TMEM127, SPOPL, EFNA3, FOXD2, ASCL1, SRSF6, DOCK9, XYLT1, NLGN2, DIRAS1, RBFOX1, MAPK3, AP1S1, CPSF4, WDR33, NCAM1, UBASH3B, RASL12, CXCL8, PDK4, KCNMA1, CDKN1B, FGD1, OSMR, GALC, CCNT2, SHB, SLC43A2, NPTX1, GOLGA4, MAP1A, XKRX, SLF2, ADD3, SZRD1, GPC1, FBN1, NAP1L1, FOXQ1, TYRO3, RND3, CEBPA, DOK4, FA2H, ZFP36, B4GALNT1, TSN, LOXL2, DACH1, GMDS, PCDH17, SMARCD1, FBXL16, ZNF275, MOB4, OLA1, L3MBTL3, ARID3B, STARD13, SQSTM1, BCL2L11, PMEPA1, IKBKE, FZD8, MARCKSL1, NCKAP1, SLC35A2, DNAL1, FLOT1, ID4, GLIS3, TGFB1, SLC5A6, NCOA1, PSPH, SOX7, SOX4, TXNIP, DSG4, FBXW7, RBL1, PKD1, TMEM47, LRATD2, SLC19A2, PLK2, ZBTB37, DAB2IP, IL1RAP, RAB31, HAS3, BAMBI, HK2, SOX12, MKNK2, NRP1, SLC2A13, STK38, ATP6V1F, PRKRA, OSR1, ARL1, GK, VPS37D, FUT4, NDEL1, SLITRK4, SPTB, ERMP1, LMO4, PELI1, SNN, CXADR, GRIN2D, SOX17, FN1, CYB561D1, EFNB1, MEGF9, ASPH, ARF4, PRSS23, RAB3B, UFM1, COL24A1, ALX1, MYCL, LAPTM4A, RPP14, SUMF1, SLC2A8, SYT13, DNAJC22, NUDT11, TOX3, SLC12A2, ORMDL1, PNKD, PITPNM2, ICE1, POU2F2, BTG3, ISOC2, RFLNB, TRAM1, PTBP3, DNMT3B, CSMD2, MGLL, GIT2, GRAMD1A, PLXND1, CPSF2, NRCAM, HMGB3, STRIP2, DPYSL5, PKP4, BAG1, RNF128, TNFAIP1, TMED9, INSIG1, EIF2S1, SOX2, HNRNPA3, SLC6A1, MIEF2, STARD10, ZNF784, UBE4B, AP1S3, RAB34, MCM6, RCN1, KIF21B, RBM24, SPIN4, AMMECR1, DHRS13, FOXF2, CEP170, TLE4, ATG4B, HPGD, PHLDB2, TRIM23, VSTM2L, TMEM143, GRIK2, PPIF, PTBP1, FAM117A, BZW2, TSPAN7, CAPN5, BDNF, CYCS, CADM3, LHX8, C2orf69, CALD1, CBX7, RAB3IP, TNPO1, KLHL2, TSPAN1, CDH11, WSB2, ALDH4A1, DENND1A, BPNT2, MASP1, ZNF395, MMD, RHOB, SLC4A1
